Paper: PMC13613326
Gene lists read by software from the paper's tables and supplementary files (Rummagene). Names were converted to human gene symbols, whatever the organism studied; row order is not kept.

Column: crc-26-0225_supplementary_table_s1_suppst1.xlsx-Feuil1-molecular_target
Genes (10): CCND1, KIT, PIK3CA, KRAS, MAP2K4, ERBB2, NF1, BRAF, NRAS, FANCC
